Gene lists read by software from the paper's tables and supplementary files (Rummagene). Names were converted to human gene symbols, whatever the organism studied; row order is not kept.

Genes (33): SELE, CXCR4, AKT1, GATA2, FGF1, FN1, IL11, BDNF, VCAM1, IL6, KDR, PRRT2, PTPN11, PIK3R1, MMP2, CLDN5, FLT1, HSPD1, CDH5, CASP9, EPO, CAV1, OCLN, HIF1A, EPOR, NOS3, MMP9, TP53, NANOG, VEGFA, ICAM1, IGF1, HOXA9
Column: 1475-2840-13-42.nxml--Unnamed_0
Caption: Of the 35 genes studied, HSPD**1**  Overview of the RT-PCR analysisGeneAKTBDNFCASP9CAV1CDH5CLDN5CXCR4eNOSEPOEPO-RFGF1FN1GATA2HIF1AHOXA9HSPD1ICAM1IGF1IL11IL6MMP2MMP9NANOGOCLNP53PIK3R1PKCPTPN11SDF-1SELETie2VCAM1VEGFAVEGFR1VEGFR2

Paper: PMC3926942
